Paper: PMC12361272
Gene lists read by software from the paper's tables and supplementary files (Rummagene). Names were converted to human gene symbols, whatever the organism studied; row order is not kept.

Column: 125_2025_Article_6455.nxml-Table_1-Candidate_gene
Genes (5): BMPER CTLA4 HLA-C IL2RA INS-IGF2

Column: 125_2025_6455_MOESM1_ESM.pdf-1-Candidate
Genes (6): CTLA4 INS INS-IGF2 RAB5B RPS26 SUOX

Column: 125_2025_6455_MOESM1_ESM.pdf-3-Unnamed_4
Genes (7): ATXN2 BMPER CTLA4 HLA-C IL2RA INS-IGF2 KCNQ1

Column: 125_2025_6455_MOESM1_ESM.pdf-7-Gene
Genes (8): ATXN2 BMPER CTLA4 IL2RA INS-IGF2 RPS26 SH2B3 SUOX
